Paper: PMC4969723
Source: Rummagene, which extracts columns of genes from supplementary tables. Genes are given as human symbols even where the study used another organism, and not in the table's order.

Column: 12936_2016_Article_1445.nxml--Genotype
Caption: were identified in KMC as well as in Purulia. In KMC, double mutant dhfr A15P**3**  Distribution of different pvdhfr and pvdhps combination haplotype Kolkata and Purulia15G1G2G3G4G5G6G7G8G9G10
Genes (6): BAG6 C6orf47 CLIC1 GPANK1 MSH5 PRB3
